Source: Rummagene, which extracts columns of genes from supplementary tables. Genes are given as human symbols even where the study used another organism, and not in the table's order.

Genes (16): APOB, DAB2, LDLR, LYN, NR2F2, PDGFRA, PLG, PPARA, PRKCB, PRKCE, PRLR, PRRX1, RAB6A, RXRA, SOX13, SYK
Column: 41540_2020_Article_146.nxml--Gene_Name
Caption: module to separate and predict the toxicity. For this purpose, we started from the 12**3**  Information on the 62 genetic variants included in the final maximal toxicity prediction model based on the toxicity moduleRAB6ANR2F2SYKLYNSOX13PLGLDLRPRKCEPDGFRAPRRX1APOBPPARADAB2PRKCBRXRAPRLR

Paper: PMC7445166
